Paper: PMC4152901
Source: Rummagene, which extracts columns of genes from supplementary tables. Genes are given as human symbols even where the study used another organism, and not in the table's order.

Column: v1.xml-Table_2-Symbol
Genes (77): ADAM12 AGFG2 ALAS2 APOC3 BPI CADM3 CDH15 CETN1 CPN1 CSRP2 CYP2C8 CYP3A43 CYP4A11 ERN1 GAPDHS GNS GRIN2D HFE HPX HRG ITPK1 IVD KAT8 KCNB1 KCNE1 KCNJ6 KCNQ3 KCNS1 L3MBTL1 LDB3 LEF1 LHX3 MAP2K7 MTHFR MYCN MYOD1 NCR1 NENF NEU3 NPTXR NRXN3 OTUD7B PAK3 PDE3A PDE4D PHC3 PLCB1 PLG PLSCR3 PNPLA2 PRKCA PRKD3 PTPN1 PTPRT RBP4 RNF208 SCN2A SGK2 SLC1A2 SLC30A6 SLC3A1 SLC5A7 SNX3 TEX13A TGM3 THAP3 TNF TNP2 TPO TRIM62 UCP3 WNT1 WNT11 ZNF236 ZNF3 ZNF33B ZNF518A
